Paper: PMC12711199 (part 1 of 5)
Source: Rummagene, which extracts columns of genes from supplementary tables. Genes are given as human symbols even where the study used another organism, and not in the table's order.

Column: elife-101619-supp1.xlsx-Table_B-Table_B
Genes (318): ABL2 ABRACL ACAT1 ACSM6 ADAMTS15 ADAMTSL5 AGER AHNAK AHNAK2 AIFM3 AIMP2 ALDH1L2 ANAPC4 ANXA1 ANXA5 ANXA6 AOC2 APLP1 APOBEC3D APOBEC3H APOL1 APOL2 APOL4 ARHGAP17 ARHGAP24 ARL4C ARSB ATAT1 ATP6V0D1 ATP8B2 AVEN AVPR1A B4GALT2 BAIAP2 BCHE BCL2L14 BEND5 BHLHE41 BOC BRMS1L C14orf132 C8orf88 CACNA2D1 CALM1 CALU CAMK2N2 CARD11 CASQ1 CASQ2 CBARP CCDC80 CCL15 CD109 CD96 CDH2 CERCAM CFAP44 CIMIP2B CISD1 CLDN6 CLEC2D CLSTN2 CNRIP1 COL14A1 COLGALT1 COPZ1 CPA4 CPE CPNE7 CPSF3 CPXM2 CRB3 CRYAB CSAD CSPG4 CXorf38 CYFIP1 CYP2W1 CYP4F12 CYTH3 DCHS1 DDX1 DEGS1 DIXDC1 DOK7 DPYSL2 DTD2 DTNA DYM ECHDC3 ECM1 ECRG4 EFEMP1 EGFLAM EGFR EGR2 EHBP1 EMP1 ENDOD1 ENPP1 EPDR1 EPHB6 EPN2 ERICH5 ETV7 EVC FADS1 FAM110B FAM193B FBP2 FERMT2 FGD4 FHL1 FKBP14 FKBP9 FLNC FMOD FXYD6 GARS1 GAS6 GATA2 GET3 GHR GKN1 GLG1 GPAT3 GPHN GPR160 GPR37 GSDMB GSN GULP1 GXYLT2 HACD4 HAUS4 HAVCR1 HEYL HHIPL1 HNF1B HOXB3 HS6ST2 HSH2D HSPB6 HSPB7 HSPG2 HTRA1 HYAL3 IDUA IMPDH1 INSYN1 ITGA7 JAM3 KANK4 KCTD10 KLK5 KLK6 KPNA3 LAMA2 LAMC1 LCE3D LDLR LIPM LRP1 LRRC32 LSS LTBP2 LYPD6 MAMDC2 MAN1B1 MAP1A MAP1B MAP2 MAP3K3 MAP7D3 MAPK12 MCF2L MEOX2 MFAP4 MFSD11 MITD1 MSRB3 MTCL2 MTHFD2 MXRA7 MYLK MZF1 NAP1L3 NBAS NCAM1 NEGR1 NOL10 NOMO1 NRP2 NT5DC3 NTN4 NTRK2 OGN OPRL1 OVGP1 OXCT1 P3H4 P4HA3 PARD3 PATZ1 PCDHB3 PCDHB7 PCDHGB2 PCLO PCSK5 PCSK9 PDE1A PDLIM3 PID1 PIK3C2B PLA2G2F PLEKHS1 PLOD1 PLPPR4 PMEPA1 POGLUT2 POGLUT3 POLR3G POU5F1 PPARG PPFIBP2 PPP2CB PPP2R2B PPP2R3A PRELP PRKG1 PROS1 PSCA PTGER3 PTGIS PTPN6 PTPRD PVR RABL2A RASAL2 REV3L REXO2 RGMA RHBG RHOJ RNASEH1 RTP4 SCARF2 SCN4B SEMA4D SERPINE2 SETBP1 SGK2 SGTB SHISAL1 SHTN1 SIGIRR SKAP1 SLC10A5 SLC60A2 SLC7A6 SLC9B2 SMAD6 SMIM22 SNX17 SPARCL1 SPOCD1 SPON1 SPRR2B SRC SRF STX19 SVIL SYNM TBX3 TCHH TEAD4 TECR TEKT5 TENM2 TGFB1I1 THBS4 TIPE3 TLL1 TM4SF19 TMED10 TMEM100 TMEM109 TMEM11 TMOD1 TNFAIP2 TNFRSF14 TPM1 TPST1 TRIM38 TSHZ3 TST TYW3 UACA UCHL1 UGT2A3 UGT2B15 UNC5C USF1 USP13 VEGFA XPOT ZDHHC21 ZHX3 ZNF195 ZNF224 ZNF266 ZNF44 ZNF521 ZNF524 ZNF600 ZNF83 ZSCAN16 ZSCAN9

Column: elife-101619-supp1.xlsx-Table_B-Unnamed_1
Genes (205): AAK1 AFG1L AHRR AIFM1 APOA1 APOBEC3G ARMH1 ATG4A ATP6V1E1 BLK BRIX1 C1GALT1C1 C2CD2 C4BPA C8orf33 CA6 CCDC17 CCDC24 CCDC57 CCT4 CD24 CD3D CD3E CD40LG CD52 CD6 CD74 CD79A CD8B CD96 CEBPD CHAD CHGA CIMIP2B CIRBP COX7B CPT1A CRY1 CSN3 CTSW CXCL14 CXCL16 CXCL2 CXCL9 CYB561 CYP24A1 DAPL1 DAXX DCTPP1 DERL1 DLG3 DOK7 DRC3 DYNLT1 EEF1E1 EGR3 EMC2 ENY2 FABP7 FAM181B FCRLA FYB2 GARS1 GFI1 GNPNAT1 GRAP2 GRHL2 GSTK1 GSTM4 HDAC2 HLA-DRA HSD3B7 HSPA9 IFNG IL24 ITK ITPRIPL2 IVL IYD JCHAIN JPT2 KCNE2 KDELR2 KLRB1 KRT14 KRT15 KRT17 LIMCH1 LRP11 MAL2 MCTS1 MORC4 MOSPD1 MRAP2 MRPL13 MRPS18C MTDH MTRF1L MTSS2 NACAD NANOS1 NDUFAB1 NDUFAF6 NEFH NKAP NRG2 NUP43 NXNL2 OCRL OTUD6B P2RX1 PCDHB2 PCMT1 PCP2 PDP1 PEX7 PGK1 PHGR1 PICALM PLAC8 PLAT PLEKHA4 PNO1 POLR3GL POP1 PRSS1 PRSS2 PSMD10 PTK2 PVR PXDNL QPRT RAB2A RABGAP1 RAC2 REC8 REPS1 RGCC RGS3 RPF2 RTN3 RTN4IP1 SAA1 SAA2-SAA4 SDC1 SERAC1 SERPINA1 SFTPD SH2D1A SHMT2 SLC16A11 SLC16A2 SLC25A32 SLC31A1 SLC35A2 SLC38A7 SLC60A1 SLC7A5 SORBS1 SPECC1 SPOCK2 SRGAP1 STAP1 STAT4 SURF4 SYNGR1 TAF10 TAPBPL TARS1 TBC1D10C TBC1D24 TBX21 TCL1A TCN1 TCP1 TESPA1 TF THTPA TIMM8A TIPE2 TLN2 TMC7 TMEM101 TMEM229B TMEM242 TMEM41A TMEM70 TMEM71 TNFRSF13C TNFRSF14 TOX TP53I11 TRAT1 TUNAR U2AF1L4 UBE2A UGT3A2 VDAC1 YWHAB ZDHHC9 ZIC2 ZNF385B ZNF443 ZNF75D ZSWIM3

Column: elife-101619-supp1.xlsx-Table_B-Unnamed_2
Genes (1027): AAMDC AAMP ABHD10 ABHD11 ABHD12B ABHD14B ABHD17A ABRACL ABT1 ACAA1 ACADS ACAN ACTR10 ACTR6 ACYP1 ADAM12 ADAMTS12 ADAMTS5 ADAMTSL4 ADAT3 ADCY7 ADGRA2 ADGRE1 ADGRE2 ADGRF5 ADGRG5 ADPRS AGAP4 AGFG1 AGFG2 AIDA AIF1 AIFM1 AIP AK6 AKAP9 AKR1A1 ALAS2 ALDH4A1 ALKBH2 ALYREF ANAPC1 ANAPC13 ANAPC15 ANAPC16 ANGPT2 ANKRA2 ANKRD12 ANKRD61 ANTXR1 APCDD1L APIP APLN APOBEC3B APOC1 APOO ARF5 ARF6 ARHGAP21 ARHGAP4 ARHGAP8 ARID3A ARID3B ARL3 ARMC7 ARPC3 ARPC4 ARPC5 ASAP1 ASF1B ATF3 ATF5 ATOX1 ATP11A ATP5F1E ATP5IF1 ATP5MC1 ATP5MC2 ATP5ME ATP5MF ATP5MG ATP5MJ ATP5MK ATP5PD ATP5PO ATP6AP2 ATP6V0A1 ATP6V1F ATP6V1G1 ATXN2 AUNIP AURKAIP1 B3GALNT2 BABAM1 BACC1 BAD BANF1 BATF BAX BBS1 BCAP31 BCAS2 BCCIP BCL7C BCL9L BHLHA15 BIRC7 BLOC1S1 BLOC1S2 BNIP3 BOLA1 BORCS6 BRK1 BRMS1 BTBD18 BTF3 BUD31 C17orf75 C19orf38 C19orf53 C1QL3 C5orf15 C6orf136 CALD1 CAMLG CAMTA1 CASTOR2 CBARP CBFB CBLL1 CBX3 CBY1 CC2D1A CCDC117 CCDC12 CCDC124 CCDC167 CCDC22 CCDC28A CCDC34 CCDC59 CCDC74A CCDC85B CCDC92B CCL17 CCS CD1E CD2BP2 CD52 CDC26 CDC37L1 CDK5 CDK6 CDKN2C CDSN CENPH CENPM CENPS CENPS-CORT CENPW CEP295NL CERS2 CETN2 CETN3 CFAP184 CFAP298 CFDP1 CHAF1B CHCHD1 CHCHD6 CHCHD7 CHIC2 CHMP2A CIAO2B CIB1 CIRBP CISD2 CITED1 CLN3 CMC1 CNTNAP3 COA3 COA5 COA6 COL1A1 COL4A1 COL4A2 COL5A1 COL5A2 COL5A3 COMMD1 COMMD3 COMMD4 COPS9 COQ10B COQ3 COQ5 COQ7 COX14 COX16 COX17 COX5A COX6A2 COX6B1 COX6C COX7B COX7C COXFA4 CRABP1 CRIPT CSPG4 CTU1 CWC15 CWC27 CXCL17 CXCL5 CXCL8 CXCR1 CYCS CYSTM1 DAAM2 DAZAP2 DCDC2B DDA1 DDT DDX39A DDX49 DECR1 DENND10 DENR DERL2 DGCR6L DGUOK DKK3 DLG3 DLL4 DMP1 DNAJB11 DNAJC19 DNASE2 DPM1 DPY30 DPYSL4 DRAP1 DUSP1 DUT DYNC1I2 DYNC2I2 DYNLT2B DYSF EAF2 EAPP EBLN2 EBP ECHS1 ECI1 ECSIT EDF1 EEF1A1 EEF1E1 EEF1G EGFLAM EIF1B EIF3C EIF3K EIF3L EIF4EBP3 EIF5AL1 ELFN1 ELOB ELOF1 EMC7 EMC9 ENPEP ENSA ENY2 ERCC5 EREG ERG ERH ERO1A ETFB ETV7 EVA1B EXOSC1 EXOSC9 F11R F2R FADD FAIM2 FAM133B FAM174A FAM241B FAM32A FAM50A FAP FARSA FASN FAU FBXL18 FCGR3B FGF11 FILIP1L FKBP3 FKBP9 FKBPL FLG FLT1 FLYWCH2 FMC1 FN1 FNDC3B FOSB FOXJ1 FRG1 FUNDC1 FXYD3 GABARAP GABARAPL2 GADD45G GALNT15 GAPDH GARIN1A GCH1 GCHFR GCNT7 GEMIN2 GEMIN6 GFPT2 GGCT GGN GIPC3 GLOD4 GLRX5 GMFG GNG5 GNG8 GNL3L GNPTG GON7 GP6 GPKOW GPN3 GPR146 GPR4 GPS2 GRB2 GSR GTF2B GTF2F1 GTF3C6 H2AZ1 H3-3B H3-5 HAGH HAUS1 HAUS8 HBA1 HBB HCN2 HDGFL2 HENMT1 HEPHL1 HES4 HEYL HGS HIGD2A HINT2 HLA-B HLA-DQA2 HLA-DRB5 HLA-G HMCES HMG20B HMGB2 HMGN2 HMGN3 HNRNPA0 HNRNPAB HNRNPH2 HOXB7 HPF1 HRH2 HSBP1 HSCB HSD17B10 HSPA1B HSPA8 HSPG2 HTATSF1 HTR7 IARS1 IER2 IER3IP1 IFI27L2 IFT25 IL12A IL1A IL1B INHBA INO80C INVS ISCU ISOC1 ISOC2 ISY1 ITGA5 ITGAE ITGB1 ITGB3 JPT1 JRK JUND KANK4 KCNJ13 KGD4 KHDRBS1 KIF22 KIRREL1 KISS1R KLF7 KLHDC3 KLRB1 KMT2E KRI1 LAGE3 LAMA1 LAMTOR4 LAMTOR5 LATS2 LCMT1 LDHAL6B LENEP LENG1 LGALS9 LHX4 LINGO1 LIPG LOXL2 LRR1 LRRC15 LRRC32 LRRN4 LRRTM2 LSM10 LSM3 LSM4 LSM5 LSM6 LSM7 LSM8 LST1 LUC7L2 LUZP1 LY75 LYPLA2 LYSET MAB21L3 MACROH2A1 MAGEF1 MAGOH MAP1B MAP2K2 MAP4K4 MAST4 MAT2A MAT2B MAX MBD3 MCAM MCEMP1 MCTS2 MDH1 MEA1 MEAF6 MEGF11 MEI1 MFAP3 MGMT MGST2 MICOS10 MICOS13 MIEN1 MIIP MIS18A MISO1 MITD1 MIX23 MLANA MLF1 MME MMP3 MND1 MORN2 MPC1 MPC2 MPND MPRIP MRFAP1 MRPL1 MRPL11 MRPL14 MRPL17 MRPL2 MRPL20 MRPL22 MRPL27 MRPL28 MRPL32 MRPL34 MRPL40 MRPL43 MRPL46 MRPL47 MRPL50 MRPL51 MRPL52 MRPL54 MRPS16 MRPS17 MRPS18C MRPS21 MRPS28 MRPS33 MSRA MSRB3 MT-ATP8 MT-ND3 MT-ND5 MTA2 MTIF3 MTLN MTRES1 MVB12A MYG1 MYL6 MYL6B MZT2A MZT2B NAA38 NAA60 NABP2 NANS NAP1L4 NBL1 NBPF9 NCAPH2 NCOR2 NDUFA1 NDUFA11 NDUFA12 NDUFA13 NDUFA2 NDUFA3 NDUFA5 NDUFA6 NDUFA8 NDUFAF2 NDUFAF4 NDUFB1 NDUFB10 NDUFB11 NDUFB2 NDUFB3 NDUFB4 NDUFB5 NDUFB6 NDUFB7 NDUFB8 NDUFB9 NDUFC1 NDUFC2 NDUFS3 NDUFS4 NDUFS5 NDUFS6 NDUFS7 NFAT5 NFU1 NFYB NGDN NID1 NID2 NKAP NKD1 NKX2-4 NMI NOCT NOL7 NOMO2 NOTCH2NLA NOX1 NPC2 NPIPB11 NPIPB3 NPIPB4 NPIPB5 NR2C2AP NRARP NTHL1 NUDC NUDCD2 NUDT1 NUDT2 NUP62CL NUPR1 NUTM2G OARD1 OAZ1 OCEL1 OLFML2B OPN3 OSMR OSTF1 OTUB2 OXLD1 PABPC1 PABPN1 PAG1 PAPPA PARK7 PARL PAXX PBDC1 PCDH12 PCDH17 PCDH18 PCDHGA10 PCDHGC3 PCLAF PCNA PCP4 PCSK7 PDAP1 PDCL PDCL3 PDE2A PDE6D PDF PDGFB PDXP PEAR1 PEBP1 PEF1 PET100 PET117 PEX16 PEX39 PFDN5 PFDN6 PFKFB4 PGAM1 PGAM5 PGK1 PGLYRP1 PHKG1 PI4K2B PIH1D1 PIN4 PLA1A PLAAT2 PLAAT4 PLAG1 PLEC PLEKHG2 PLEKHJ1 PLGRKT PLPP2 PLPPR4 PLSCR3 PMEPA1 PMM1 PNPLA3 POFUT4 POLE4 POLR1H POLR2E POLR2H POLR2I POLR2J POLR3GL POLR3K POM121C POP7 POU5F2 PPFIA4 PPIH PPP3R1 PQBP1 PRADC1 PRB4 PRDM4 PRDX2 PRDX5 PRKACA PROK2 PRPF18 PRPS2 PRR13 PRR22 PRR4 PRR7 PRRC2C PRSS36 PRSS48 PSENEN PSMA4 PSMA5 PSMB10 PSMB3 PSMB4 PSMB6 PSMB8 PSMC1 PSMC3 PSMC5 PSME1 PSME2 PSMG2 PSMG3 PTGER1 PTMA PTPRM PTPRN PTRHD1 PTTG1 PVR PWP2 PYM1 QTRT1 R3HDM4 RAB3B RAD23A RANGRF RAP1A RAP1B RAPGEF4 RAPH1 RBM3 RBM8A RBX1 RECK REL RFC4 RFXANK RGS1 RGS10 RIBC2 RIDA RILPL2 RIMS3 RIPOR1 RMI2 RMP24 RNASEH2A RNF113A RNF181 RNF225 RNF25 ROBO4 ROMO1 RPA2 RPF1 RPL17 RPL19 RPL24 RPL35A RPL39L RPP21 RPP25 RPP25L RPP30 RPS19BP1 RPS27L RPS9 RSL24D1 RWDD1 S100A4 SAMD4B SAT2 SAYSD1 SCARF2 SCRN2 SDHAF3 SDHAF4 SEC11C SEC24C SEC31A SEC61B SELENOK SELENOW SEM1 SEMA4G SEMA5B SERF2 SERPIND1 SERPINF2 SERPINH1 SERTAD3 SEZ6 SF3B5 SF3B6 SGK3 SGTA SH3RF3 SIL1 SIRT6 SIVA1 SKA2 SLC13A4 SLC18A3 SLC25A11 SLC25A14 SLC25A28 SLC29A4 SLC2A3 SLC35G6 SLC41A1 SLC60A2 SLC6A17 SLIRP SMCO4 SMDT1 SMIM15 SMIM19 SMIM26 SMNDC1 SMTN SNAPC5 SNRNP25 SNRNP35 SNRPA SNRPB2 SNRPC SNRPD2 SNRPD3 SNRPF SNRPG SNU13 SOD1 SOX18 SPAG7 SPATA31G1 SPC24 SPCS1 SPDYE1 SPDYE18 SPDYE2 SPDYE21 SPDYE5 SPDYE6 SPNS1 SPP1 SPRED3 SPRY4 SRA1 SRP14 SRP19 SRPRB SRSF2 SRSF3 SRSF4 SRSF7 SRXN1 SS18L2 SSBP3 SSNA1 SSR4 SSU72 STAP2 STEEP1 STMN1 STMP1 STPG4 SUCLG1 SULT4A1 SUMO1 SUMO2 SUMO4 SURF2 SVBP SWSAP1 SYDE1 SYF2 SYNC SYNGR2 TAC1 TAF11 TAF12 TAF13 TANC2 TAOK3 TARDBP TAS2R3 TAS2R5 TATDN3 TAX1BP3 TBCA TBL3 TBX2 TCEAL1 TDP2 TERF2IP TEX30 TFPT TGFBI THAP7 THYN1 TIMM13 TIMM17A TIMM17B TIMM29 TIMP3 TLE5 TLN1 TM4SF20 TMA7 TMEM160 TMEM186 TMEM203 TMEM205 TMEM208 TMEM219 TMEM238 TMEM258 TMEM60 TMEM9B TMPO TNFAIP6 TNFRSF10C TNFRSF10D TOMM22 TPGS1 TPRKB TRAF3IP2 TRAPPC1 TRAPPC2L TRAPPC5 TREM1 TRIAP1 TRIM25 TRIR TRMT112 TRPA1 TSACC TSC22D3 TSEN54 TSFM TSLIG1 TSR2 TSSK4 TSTD1 TSTD2 TTC1 TTC32 TUBA1C TUBA3D TUBA3E TUBB3 TXNDC15 TXNDC5 TZMP1 UBAC1 UBALD2 UBAP2 UBE2A UBE2B UBE2D2 UBE2I UBE2N UBL5 UBXN1 UBXN6 UQCC2 UQCC3 UQCC4 UQCR10 UQCRB UQCRQ UROD USE1 UTP11 UXT VAMP8 VAPB VCAN VCF2 VCL VMA12 VMA22 VPS29 WASF2 WDR53 WDR83OS WNK1 WWC2 XPA XRCC4 XTBD1 YEATS4 YJU2 YPEL5 ZBTB45 ZC3H13 ZC3HAV1 ZC3HAV1L ZCCHC10 ZCRB1 ZCWPW1 ZFAND2B ZFAND6 ZFPM1 ZMAT2 ZMAT5 ZNF154 ZNF207 ZNF32 ZNF384 ZNF469 ZNF526 ZNF688 ZNF747 ZNF830 ZNF841 ZNF860 ZNHIT1 ZRSR2

Column: elife-101619-supp1.xlsx-Table_B-Unnamed_3
Genes (183): ABCA7 ABHD8 ACRBP AGAP9 AHCYL1 ALG14 ALOX12 AMBP ANKZF1 ARHGAP4 ARV1 ATOH1 ATP2A1 ATP5PB ATP5PD AVPR2 BCL10 BGLAP BMP2K BRICD5 BRIP1 BZW1 CAPZA1 CASP3 CCDC78 CCRL2 CEACAM1 CEACAM5 CFL1 CLCA1 CLK2 CLK3 COG2 COLGALT2 COQ2 CPD CTC1 CUL7 CYB5A DAPK1 DDX20 DENND6B DMPK DNM1 DPP7 DRD4 ENDOV ENO2 ENO3 EPHX3 ERFE ESCO2 EXOC3L4 FAHD1 FAM219B FDFT1 FJX1 FSTL3 GASK1B GCLM GIPC2 GLYATL1 GNG5 GRSF1 GSR GSTM1 GUF1 HERC3 HOOK1 HOXC11 HOXC4 HOXC6 HOXD13 HOXD9 HSPA1A IL17RB INAFM1 INHBB INSC INSL3 ISYNA1 KCND1 KCNJ14 KCTD1 KIF7 KPNA2 LBX2 LPCAT2 LRRC59 LRRC8D MAGEA1 MARVELD1 MC1R MED13 METTL27 MICALL2 MIER2 MRPL37 MRPL58 MRPS31 MTNAP1 MTUS1 NAT1 NCKAP5L NDC1 NEMP2 NOL11 NPEPPS OLFM2 ORC1 P4HB PARM1 PARP6 PARS2 PAXX PCED1A PCOLCE2 PDE12 PDIK1L PDLIM4 PHF2 PIGF PLEKHA2 PMM2 POFUT2 PPARGC1A PPP2R5A PROCA1 PRRT1 PSMB2 PTPN18 R3HCC1 RAB3IL1 RAB5C RIMKLB RNF157 RNF215 SALL1 SCP2 SEMA6C SIPA1 SLC25A24 SLC25A33 SLC2A9 SLC30A9 SLC39A8 SMARCD3 SPINK4 SRSF3 SSX2IP STX18 SUCLG2 SYAP1 SYT1 TAOK2 TESC TEX2 THOC7 TLE6 TMEM106A TMEM184A TMEM86B TMSB4X TMUB1 TNK2 TNNT1 TOX2 TPM2 TSPEAR TXNDC12 ULBP2 ULK3 UQCRFS1 USP20 WDR72 WNT10B WTIP YBX1 YJEFN3 ZBTB34 ZDHHC11 ZIC5 ZNF692

Column: elife-101619-supp1.xlsx-Table_B-Unnamed_4
Genes (2283): A1CF A2M AAMP ABAT ABCB1 ABCB7 ABCC4 ABCC6 ABCD3 ABCG1 ABCG2 ABHD10 ABHD17B ABHD6 ABRAXAS1 ACAA1 ACAA2 ACAD11 ACADL ACADM ACADSB ACAT1 ACBD4 ACBD5 ACE2 ACER2 ACLY ACMSD ACO2 ACOT13 ACOT4 ACOX1 ACSL1 ACSS3 ACTN4 ACTR10 ACVR2A ACVRL1 ADAM22 ADAM8 ADAMTS14 ADAMTSL3 ADCY1 ADCY5 ADCY9 ADCYAP1 ADD1 ADD3 ADGRB1 ADGRF5 ADGRG1 ADGRL4 ADH5 AFF1 AFF3 AFG1L AFG3L2 AFTPH AGAP1 AGAP6 AGGF1 AGL AGMAT AGO1 AGPAT5 AGXT2 AIG1 AJAP1 AK8 AKAP1 AKAP11 AKAP6 AKR1B10 AKR1C1 AKR7A2 AKR7A3 AKT3 AKTIP ALAD ALCAM ALDH1A1 ALDH1L1 ALDH2 ALDH3A2 ALDH5A1 ALDH6A1 ALDH7A1 ALDOB ALG11 ALG2 ALG5 ALKBH1 AMD1 AMDHD1 AMN AMOT AMOTL1 ANAPC13 ANAPC16 ANGPT1 ANGPTL8 ANK3 ANKIB1 ANKMY2 ANKRD13D ANKRD33B ANKRD40 ANKRD46 ANKS1A ANKS4B ANKS6 ANO3 ANXA7 AOPEP AOX1 AP1AR AP1G1 AP3B1 AP3S2 AP5M1 APBA1 APBB1 APC APOLD1 APOOL APP APPL1 AQP1 AR ARB2A ARC ARFGAP1 ARFIP1 ARHGAP10 ARHGAP12 ARHGAP24 ARHGAP26 ARHGAP28 ARHGAP31 ARHGAP32 ARHGAP35 ARHGAP42 ARHGAP5 ARHGAP6 ARHGEF10 ARHGEF12 ARHGEF16 ARHGEF28 ARHGEF3 ARHGEF37 ARHGEF9 ARID5B ARL15 ARL3 ARL6 ARL6IP4 ARLN ARMC12 ARPIN ARPP19 ARSF ARSK ARTN ASAH1 ASAH2B ASAP2 ASB13 ASB8 ASGR1 ASH1L ASIC3 ASIP ASMTL ASNS ASNSD1 ASPSCR1 ASRGL1 ASTN2 ASXL3 ATAD3B ATE1 ATG4A ATOH8 ATP10D ATP11A ATP1B1 ATP2A1 ATP5F1A ATP5F1B ATP5PB ATP6AP1 ATP6V0A1 ATP6V1A ATP6V1B2 ATP6V1C2 ATP6V1D ATP6V1E1 ATP6V1G1 ATP7B ATP8A1 ATXN1L ATXN7L2 ATXN7L3B AUH AUP1 AURKB AUTS2 AVPR1B B3GALT9 B3GAT3 B3GNT2 BAG1 BAHD1 BAIAP2L1 BBOX1 BBS12 BBX BCAR3 BCAS2 BCAS3 BCDIN3D BCKDHA BCKDHB BCL2 BCL2L13 BCL2L2 BCL3 BDH2 BDP1 BEX2 BEX4 BEX5 BHMT BICRAL BIRC6 BKGD BLTP1 BMP1 BNIP3 BOC BORCS7 BPGM BPHL BPNT1 BRD3 BRD3OS BRMS1L BRPF3 BSDC1 BSPRY BTBD9 BTD C16orf86 C18orf32 C1D C1QTNF6 C1R C1S C1orf115 C1orf159 C1orf210 C2orf42 C4BPA C4orf36 C5AR2 C5orf24 C6orf89 C9orf78 C9orf85 CA4 CA5B CAAP1 CAB39 CAB39L CABLES1 CACNB1 CADPS2 CALCRL CALD1 CALHM5 CALM1 CAMK1 CAMLG CAMSAP1 CAMTA1 CANX CAP2 CAPN7 CAPZA2 CARD14 CARNMT1 CASKIN2 CASP14 CAT CAVIN2 CBLL1 CBR4 CBX7 CC2D2A CCDC106 CCDC110 CCDC121 CCDC149 CCDC154 CCDC186 CCDC25 CCDC28A CCDC28B CCDC57 CCDC74A CCDC78 CCDC85A CCDC89 CCND1 CCNDBP1 CCNE1 CCNG1 CCNG2 CCNI CCNL2 CD164 CD2AP CD34 CD93 CDADC1 CDC14B CDC23 CDC37L1 CDC42BPG CDC42SE2 CDC7 CDCA3 CDH1 CDH13 CDH16 CDH5 CDK14 CDK20 CDKL1 CDKL2 CDS1 CDS2 CEACAM1 CEBPZ CENPA CEP104 CEP120 CEP68 CERT1 CES2 CFAP300 CFAP68 CFDP1 CGN CHAC1 CHD9 CHDH CHEK2 CHI3L2 CHIC1 CHKB CHMP1B CHMP2B CHMP3 CHMP4C CHMP5 CHRM3 CHST7 CHTF18 CHTF8 CILK1 CILP CILP2 CIMAP3 CIPC CITED2 CLASP2 CLCN5 CLDN10 CLDN4 CLEC14A CLEC18A CLEC18B CLEC3B CLIC4 CLIC5 CLINT1 CLN5 CLN8 CLPB CLRN3 CLSTN1 CLTRN CLYBL CMTM4 CMTM8 CNDP2 CNKSR3 CNN3 CNNM2 CNNM3 CNOT4 CNOT6 CNOT6L CNPPD1 COBL COG6 COL10A1 COL22A1 COL25A1 COL4A4 COL7A1 COMMD1 COMMD10 COPS4 COQ7 CORO6 COX11 COX15 COX16 COX20 CPA4 CPEB3 CPEB4 CPLANE2 CPM CPNE3 CPPED1 CPQ CPT1A CPT2 CRABP2 CRACDL CRADD CRAT CRB3 CRBN CREB3 CREBBP CREBL2 CREBRF CRHBP CRIM1 CRIPT CRNKL1 CRPPA CRTC3 CRY2 CRYGS CRYL1 CRYZ CSTF1 CTBP2 CTCF CTDSPL CTNNA1 CTNNB1 CTNNBIP1 CTNND1 CTR9 CTSG CTSO CTTNBP2NL CTXN1 CUBN CUL3 CUL5 CUX1 CWC27 CWF19L2 CWH43 CX3CL1 CYB561D1 CYB5D1 CYB5D2 CYB5R1 CYBC1 CYFIP1 CYFIP2 CYP11A1 CYP21A2 CYP27A1 CYP3A7 CYP4A22 CYP4V2 CYP51A1 CYS1 CYYR1 DAB2 DAB2IP DAO DAPK1 DARS1 DAZAP2 DBR1 DBT DCAF10 DCAF11 DCAF12 DCLRE1A DCPH1 DCTN1 DCTN3 DCTN6 DCTPP1 DDAH1 DDB1 DDC DDO DDR1 DDX1 DDX19B DDX46 DDX50 DENND11 DENND1A DENND1C DENND4C DEPTOR DFFA DGCR2 DHDDS DHDH DHFR2 DHRS12 DHRS2 DHRS4 DHTKD1 DHX40 DHX9 DIAPH1 DIP2C DISP1 DIXDC1 DLAT DLD DLG3 DLST DMAC1 DMAC2L DMGDH DMRTA1 DMTN DMXL1 DNA2 DNAAF2 DNAI4 DNAJA2 DNAJB14 DNAJC1 DNAJC12 DNAJC16 DNAJC18 DNAJC22 DNAJC25 DNAJC27 DNAJC30 DNAL1 DNASE1L3 DNHD1 DNMBP DOCK1 DOCK4 DOCK8 DOCK9 DOK3 DONSON DPH6 DPP4 DSEL DSG2 DSTN DSTYK DTWD2 DUSP11 DUSP3 DUSP9 DYM DYNC1H1 DYNC1I2 DYNC2H1 DYNLL2 DYSF DZIP3 EAPP EARS2 EBAG9 ECHDC3 ECI2 ECPAS ECRG4 ECSIT EDA EDNRB EEF1A1 EEF2 EFCAB14 EFHD1 EFL1 EFNB2 EGLN1 EHBP1 EHD4 EHHADH EID1 EIF1B EIF2A EIF3A EIF3L EIF4B EIF4E3 EIF4EBP2 EIF4H EIF5 ELAPOR1 ELF1 ELMOD2 ELOVL7 ELP2 ELP4 EMC3 EMCN EME2 EML1 EML4 EMX2 ENAM ENGASE ENPEP ENPP3 ENPP4 ENPP5 ENTPD5 EPAS1 EPB41L1 EPB41L4A EPB41L5 EPC2 EPHA4 EPHX2 EPM2A EPOP ERBB2 ERBIN ERG ERICH5 ERLIN2 ERMP1 ERO1B ERP44 ESAM ESD ESRRG ESYT1 ETFA ETFBKMT ETFDH ETNK2 EVC EXOC4 EXOC8 EZR F2 F2RL1 F2RL3 FAAH FAAH2 FAAP24 FAF2 FAHD1 FAM110C FAM120A FAM120AOS FAM124B FAM13B FAM161B FAM168A FAM168B FAM174A FAM204A FAM20A FAM227B FAM50B FAM53B FAM8A1 FANCC FARP1 FARS2 FASTKD3 FASTKD5 FAT4 FAXDC2 FBF1 FBP1 FBXL16 FBXL17 FBXL3 FBXL5 FBXL6 FBXO15 FBXO21 FBXO3 FBXO34 FBXO38 FBXO7 FBXO8 FBXW11 FBXW2 FCER1A FCGRT FCHO2 FDFT1 FDX1 FECH FGD5 FGF1 FGF12 FGGY FHL5 FITM2 FKBP10 FKBP11 FLRT3 FLT1 FMO1 FNBP1L FNDC3A FNIP2 FOXI2 FOXO1 FOXO4 FPGT FRAS1 FREM1 FREM2 FRK FRMD3 FRMD4B FRY FRYL FTO FUCA1 FUT1 FUT3 FUT6 FXYD2 FXYD3 FXYD6 FYCO1 FYN FZD1 FZD4 FZD5 G6PC1 GAB1 GAB2 GABARAPL2 GABBR1 GABRB3 GABRQ GADD45A GALC GALK2 GALM GALNT12 GALNT14 GAPVD1 GAREM1 GARNL3 GARRE1 GATM GBA3 GCC1 GCC2 GCNT2 GCNT4 GDA GDF7 GFOD1 GFOD2 GFPT2 GGT1 GHDC GHITM GHR GIGYF2 GIMAP6 GIMAP8 GIN1 GIPC2 GIT2 GJA4 GJA5 GJB1 GK GLOD4 GLRX5 GLUD2 GLYAT GLYATL1 GMPR2 GNA11 GNA14 GNAQ GNE GNG7 GNRH1 GOLGA4 GOLGA8B GOLGB1 GOLPH3L GOT1 GPALPP1 GPANK1 GPAT3 GPATCH3 GPBP1 GPC4 GPD1L GPIHBP1 GPR108 GPR160 GPR87 GPRASP3 GPRC5A GRAMD1C GRAMD2B GRHPR GRSF1 GSDMB GSN GSTA4 GTF2I GTPBP10 GTPBP8 GUCY1A1 H1-4 H2AX HABP4 HACL2 HADH HADHA HADHB HAMP HAO2 HBP1 HCN2 HDAC10 HDHD2 HEATR5B HECA HECTD1 HECW2 HEG1 HELQ HEPH HERC1 HERC3 HERPUD1 HHAT HHLA2 HIBADH HIBCH HID1 HIF1AN HINT3 HIPK2 HIPK3 HJURP HLA-E HLF HMGCL HMGCR HMGCS1 HMGCS2 HNF1A HNF4G HNMT HOMEZ HOOK1 HOXA13 HOXA2 HOXB13 HOXC10 HOXD1 HOXD3 HOXD8 HPGD HPX HRH2 HS1BP3 HSD11B2 HSD17B4 HSD17B8 HSDL1 HSDL2 HSPA12B HSPA1L HSPA4L HSPG2 HTRA2 HTT HYAL1 HYAL2 HYCC2 IARS2 IBA57 IBSP ID2 IDI1 IDNK IDUA IFI30 IFIT1 IFIT5 IFNLR1 IFT88 IGBP1 IGDCC4 IGF1R IGF2BP3 IGFLR1 IGFN1 IGIP IL17RD IL20RB IL23A IL6 IMMP2L IMPA2 INAVA ING3 INIP INPP4B INPP5A INPP5F INPP5K INSR IPO11 IPPK IQGAP2 IQUB IRF2BP2 IRF6 ISCA1 ISCA2 ITFG1 ITGA2 ITGA2B ITGA6 ITGA8 ITGA9 ITGAV ITM2B ITPKA ITPRID2 ITPRIP ITSN2 IVD IVNS1ABP JADE2 JAG1 JAK1 JAK3 JAM2 JMY JPH4 JPT1 JSRP1 JUP KALRN KANK3 KANSL1L KAT2A KAT5 KAT6A KAT7 KATNA1 KATNAL1 KAZN KBTBD3 KBTBD4 KBTBD6 KBTBD7 KCNAB1 KCND1 KCNJ15 KCNK5 KCNN3 KCNN4 KCTD14 KCTD16 KDELR3 KDF1 KDM3B KDR KDSR KGD4 KHDRBS1 KHDRBS3 KHK KIAA0232 KIAA0825 KIAA1143 KIAA1191 KIAA1549 KIAA1614 KIAA1671 KIAA1958 KIAA2013 KIDINS220 KIF13A KIF13B KIF16B KIF18B KIF1B KIF1C KIF21A KIF3B KIFBP KITLG KL KLC4 KLF11 KLF13 KLF2 KLF4 KLF6 KLF7 KLF9 KLHDC2 KLHDC7A KLHL27 KLHL32 KLHL36 KLHL5 KLHL7 KLHL9 KLLN KMT5C KRAS KRTCAP2 KSR1 KYAT3 L2HGDH LACC1 LAMB2 LAMP2 LAMTOR3 LAMTOR5 LANCL1 LARS2 LBHD1 LBX2 LCMT2 LDAH LDB2 LDHD LDLRAD4 LEPROTL1 LETMD1 LGALS2 LGALSL LGR4 LIAS LIFR LILRA4 LIMA1 LIMCH1 LIN54 LIN7A LIN7C LIPA LIPE LMBRD1 LMBRD2 LMO2 LMO7 LMTK2 LNX1 LNX2 LONRF3 LPAR2 LRATD2 LRBA LRCH1 LRFN1 LRP2 LRP5 LRPPRC LRRC1 LRRC15 LRRC19 LRRC28 LRRC8A LRRC8C LRRK2 LTA4H LTAP1 LTB4R LTB4R2 LUC7L LUZP1 LYPLAL1 LYRM7 LYSMD3 LZIC MACC1 MACF1 MACO1 MAEL MAF MAGI3 MALL MAML2 MAML3 MAN2A1 MANEA MANSC1 MAP2K5 MAP3K13 MAP6D1 MAP7 MAPDA MAPK1 MAPK3 MAPK8IP1 MAPT MARCHF4 MARCHF8 MARF1 MARVELD2 MASP1 MAST4 MAT1A MAT2A MAT2B MATCAP2 MB21D2 MBLAC2 MBNL2 MBP MCCC1 MCCC2 MCPH1 MECP2 MED21 MED7 MED9 MEGF9 MELTF MEPCE MERTK METAP1 METTL14 METTL15 METTL24 METTL9 MFAP1 MFAP3L MFN2 MGAM MGST2 MICAL3 MICALL2 MICU1 MICU2 MIGA1 MIMS1 MINDY1 MIOX MIPEP MITF MKKS MKLN1 MMAA MMADHC MMGT1 MMP24 MMRN2 MMUT MOAP1 MOB3B MOCOS MOCS2 MPC1 MPC2 MPHOSPH8 MPI MPP1 MPP7 MPPED2 MPV17L MPZL2 MRFAP1 MRFAP1L1 MRM3 MRPL1 MRPL44 MRPL45 MRPL49 MRPL50 MRPS18B MRPS18C MRPS2 MRPS31 MRTFB MSH3 MSRA MSS51 MSTO1 MTAP MTARC2 MTCH1 MTFMT MTFR1L MTHFD1 MTHFR MTHFS MTM1 MTMR10 MTMR12 MTREX MTSS1 MTURN MUL1 MXD3 MXI1 MYBL2 MYCBP2 MYCN MYCT1 MYL3 MYLIP MYLK MYO5B MYO6 MYO9A MYOM1 MYOM3 MYORG MYRIP NAPA NAPEPLD NAPSA NARS2 NAT1 NAT8 NATD1 NBAS NBEA NBEAL1 NBPF1 NBPF3 NBR1 NCKAP5 NCOA4 NCOA7 NCOR1 NCR3LG1 NDFIP1 NDFIP2 NDUFA10 NDUFB6 NDUFC2 NDUFS1 NDUFS4 NEBL NECTIN3 NECTIN4 NEDD4L NEDD9 NEO1 NET1 NFATC3 NFE2L2 NFIA NFIB NFKB1 NFKBIZ NFU1 NFX1 NHERF2 NIPAL3 NIPSNAP1 NKAPD1 NKIRAS1 NLRP6 NLRX1 NMD3 NME2 NME4 NMNAT1 NMRK1 NMT2 NNT NOA1 NOP2 NPAT NPEPL1 NPM1 NPNT NPR3 NR3C2 NRBP2 NRP1 NSA2 NT5DC1 NTN4 NTPCR NUBP1 NUBPL NUDT12 NUDT16 NUDT17 NUDT7 NUMB NUMBL NUP160 OARD1 OCIAD2 OCLN OGDH OGDHL OIT3 OMG OPA3 OPTN ORC4 ORM2 OSBP OSBP2 OSBPL1A OSCP1 OTUD1 OTUD7A OVOL1 OXLD1 P2RY8 PAAF1 PABIR1 PABPC1L PABPC4L PAEP PAFAH2 PAIP2 PAIP2B PAM PANK1 PANX2 PAQR5 PAQR7 PARD3B PARP4 PARS2 PATJ PATZ1 PAXX PBLD PBX1 PCBP1 PCCA PCDH1 PCDHGA9 PCGF5 PCK1 PCK2 PCSK5 PCYOX1 PDCD5 PDCL PDE2A PDE4D PDGFB PDGFD PDGFRL PDK2 PDPK1 PDSS2 PDZD2 PDZK1 PDZRN3 PEBP4 PECAM1 PECR PEG3 PELI2 PELI3 PER3 PEX10 PEX11A PEX11G PEX19 PEX3 PFKP PGAP4 PGCKA1 PGGT1B PGM5 PGPEP1 PHACTR2 PHAX PHF3 PHKB PHKG2 PHLDB2 PHOSPHO2 PHYH PHYHIPL PI3 PIAS1 PICALM PIDD1 PIGO PIGP PIGV PIK3C2A PIK3CB PIK3R1 PIK3R3 PIK3R4 PINK1 PITPNC1 PITX1 PJA2 PKD2 PKHD1 PKIG PKP2 PKP3 PKP4 PLA2G12A PLA2G2A PLAUR PLCB1 PLCL1 PLCL2 PLEKHA7 PLEKHF1 PLEKHF2 PLEKHG1 PLG PLIN2 PLK1 PLLP PLPBP PLPP1 PLPP3 PLS1 PLSCR4 PLTP PLVAP PLXNA2 PMPCB PMS2 PNPLA4 PNPLA8 POC1B PODNL1 PODXL POFUT3 POFUT4 POLK POLR1D POLR1E POLR2C POLR2E PPARA PPARG PPARGC1A PPFIBP1 PPFIBP2 PPM1A PPM1D PPP1R16B PPP1R1A PPP1R21 PPP1R26 PPP1R35 PPP2CA PPP2CB PPP2R2C PPP2R3A PPP4R3B PPP6C PPT1 PRAG1 PRCP PRDX2 PRDX3 PRELID2 PREPL PRG4 PRICKLE2 PRKAA1 PRKAA2 PRKAB1 PRKACB PRKCE PRKCZ PRKD1 PRKN PRMT9 PROM2 PRPSAP2 PRRG1 PRSS53 PRSS8 PRUNE2 PRX PRXL2A PRXL2B PSAT1 PSKH1 PSMB7 PTAR1 PTCH1 PTEN PTER PTGR1 PTGR2 PTH1R PTK2 PTK6 PTPN21 PTPN3 PTPN4 PTPRB PTPRG PTPRH PTPRK PTPRM PTTG1 PUM1 PURA PUS1 PUSL1 PXMP2 PYCR1 QRFPR QTGAL R3HCC1 RAB11FIP1 RAB11FIP2 RAB11FIP4 RAB11FIP5 RAB14 RAB17 RAB18 RAB19 RAB21 RAB33B RAB3GAP1 RAB3GAP2 RAB3IP RAB4B RAB9A RABGAP1 RAD17 RAD50 RAET1G RAG1 RAI2 RALB RAMP2 RAMP3 RANBP6 RAP2A RAPGEF2 RAPGEF4 RAPGEF5 RAPGEFL1 RARB RARS1 RASAL2 RASEF RASIP1 RASSF6 RAVER2 RBBP9 RBM18 RBM22 RBM43 RBM47 RBMS2 RBP7 RBSN RC3H2 RCAN2 RCHY1 RDH11 RDX RECQL4 REEP5 RERE REST RETREG1 RETREG2 RETSAT REV3L RFK RFTN2 RGCC RGL1 RGP1 RGS7BP RHBDD1 RHBDD3 RHOB RHOBTB1 RHOU RHPN2 RIGI RILPL2 RIMKLA RIN2 RINL RIPOR2 RIT1 RMDN3 RMND5A RMND5B RNASE2 RNASEL RNASET2 RNF11 RNF121 RNF13 RNF14 RNF146 RNF152 RNF183 RNF185 RNF19B RNF20 RNF38 RNF41 RNF5 RNF8 ROBO3 ROBO4 ROR1 RORA RORC RP2 RPH3AL RPL22 RPL36AL RPP25L RPRD2 RPS6KA2 RPUSD4 RRAGD RREB1 RRM2B RSPH3 RUNDC3B RUNX1 RXFP1 RYBP S100G S1PR1 SAA1 SAA2 SAA2-SAA4 SAA4 SALL1 SAMD15 SAMD5 SAMM50 SAP18 SAP30L SAPCD1 SAR1B SARAF SARS2 SASH1 SATB2 SBF2 SBSN SC5D SCAMP1 SCAMP2 SCAPER SCD5 SCGB1D2 SCGB3A1 SCGN SCN4A SCOC SCP2 SCRN3 SCX SDHB SDHC SDHD SEC24B SEC61A2 SEC62 SECISBP2L SELENOP SEMA3D SEMA3F SEMA3G SEMA5A SENP8 SEPHS2 SEPSECS SEPTIN10 SEPTIN11 SERINC1 SERP2 SERPINI1 SERTAD2 SESTD1 SETBP1 SETD3 SFR1 SFXN1 SGCB SGK1 SGMS1 SGMS2 SGSM1 SGTB SH2D4A SH3BGRL2 SH3BGRL3 SH3BP4 SH3BP5 SH3D19 SH3RF1 SH3YL1 SHANK2 SHE SHISA9 SHLD2 SHMT1 SHOC2 SHROOM3 SHROOM4 SIAE SIK2 SIPA1L1 SIRT1 SIRT3 SIRT5 SKA1 SKIC3 SKIC8 SKP1 SLC10A2 SLC10A5 SLC10A6 SLC11A1 SLC12A4 SLC12A6 SLC12A7 SLC12A8 SLC13A1 SLC14A1 SLC16A12 SLC16A4 SLC16A9 SLC17A9 SLC1A1 SLC20A2 SLC22A11 SLC22A12 SLC22A13 SLC22A2 SLC22A24 SLC22A4 SLC22A6 SLC22A8 SLC25A11 SLC25A13 SLC25A23 SLC25A24 SLC25A30 SLC25A4 SLC25A42 SLC25A46 SLC25A48 SLC27A2 SLC28A1 SLC2A13 SLC2A9 SLC30A9 SLC31A1 SLC31A2 SLC34A1 SLC35A3 SLC35A4 SLC35A5 SLC35D2 SLC35F5 SLC38A5 SLC39A5 SLC39A8 SLC39A9 SLC3A1 SLC40A1 SLC44A1 SLC44A2 SLC44A3 SLC44A4 SLC45A4 SLC46A1 SLC47A1 SLC4A3 SLC4A4 SLC50A1 SLC5A1 SLC5A12 SLC5A8 SLC60A1 SLC6A13 SLC6A18 SLC6A19 SLC7A5 SLC7A9 SLCO4C1 SLK SLN SLPI SLU7 SMARCA2 SMARCB1 SMCR8 SMDT1 SMIM12 SMIM19 SMIM24 SMKR1 SMPDL3A SMTNL2 SMU1 SMYD2 SNAPC3 SNED1 SNRNP200 SNX13 SNX18 SNX2 SNX29 SNX30 SNX33 SNX4 SNX7 SOCS2 SOCS6 SORBS2 SORL1 SOS2 SOWAHB SOWAHC SOX13 SOX17 SOX6 SPAAR SPAG7 SPART SPATA18 SPATA6 SPC24 SPDEF SPHK1 SPIN1 SPMIP1 SPOPL SPRING1 SPRY1 SPRYD7 SPTAN1 SPTBN1 SPTBN2 SPTLC1 SPTLC2 SPTLC3 SRBD1 SRFBP1 SRSF8 SSTR1 SSX1 ST13 ST6GALNAC3 STAC3 STAG2 STAM2 STARD13 STARD3NL STARD8 STAT5B STEAP3 STK32B STN1 STOM STOML2 STON1 STPG1 STRBP STUB1 STX12 STX17 STX3 STX7 SUCLA2 SUCLG1 SUCLG2 SUFU SUGCT SULT1B1 SULT1C4 SUSD4 SVIP SWAP70 SWT1 SYCE1L SYDE2 SYF2 SYNE2 SYNJ2BP SYPL1 SYT8 TACC1 TACR1 TADA2B TAF10 TAL1 TAL2 TANC1 TANGO6 TAOK3 TARBP2 TAX1BP1 TBC1D1 TBC1D13 TBC1D14 TBC1D15 TBC1D19 TBC1D4 TBC1D8B TBC1D9 TBL1X TBXA2R TCAF1 TCAIM TCEAL1 TCEAL8 TCF7L2 TCIRG1 TCN1 TCN2 TCTA TDP2 TDRD7 TEAD1 TEDC2 TEF TEK TEPSIN TEX9 TF TFAP2A TFAP2C TFEC TFF1 TGFBR2 THAP5 THAP9 THBS3 THEM6 THNSL1 THRA THRB THRSP THSD7B THTPA THUMPD1 TIMP1 TIMP3 TINAG TJP2 TLCD1 TLL1 TLN1 TLN2 TLR3 TM7SF3 TMBIM1 TMCC3 TMED4 TMED6 TMEM106B TMEM125 TMEM126B TMEM135 TMEM14A TMEM150C TMEM170A TMEM171 TMEM174 TMEM176B TMEM184C TMEM186 TMEM192 TMEM200A TMEM204 TMEM220 TMEM232 TMEM242 TMEM245 TMEM25 TMEM252 TMEM35B TMEM37 TMEM38B TMEM44 TMEM47 TMEM59 TMEM82 TMEM86B TMEM88 TMEM8B TMLHE TMT1A TMTC2 TNFRSF10A TNFRSF18 TNFRSF19 TNFRSF21 TNFSF14 TNIP1 TNK1 TNNT1 TNS1 TNS3 TOB2 TOGARAM1 TOLLIP TOM1L1 TOM1L2 TOMM20 TOPORS TOR1AIP1 TOX3 TP53INP2 TPMT TPRG1L TPSD1 TPST2 TRABD TRAF6 TRAM1L1 TRAPPC2B TRAPPC8 TREH TRHDE TRIM10 TRIM13 TRIM2 TRIM21 TRIM23 TRIM26 TRIM4 TRIP11 TRIP4 TRMO TRMT1L TRMT5 TRMT61B TROAP TRPM3 TRUB2 TSC22D1 TSHZ1 TSNAX TSPAN12 TSPAN18 TSPAN7 TSPYL1 TSPYL4 TSR2 TTC1 TTC12 TTC28 TTC33 TTC38 TTC39B TTC9 TTLL11 TTLL3 TXNDC15 TXNDC16 U2AF1L4 UBAP1 UBAP2 UBB UBE2C UBE2D3 UBE2QL1 UBE4B UBR2 UCK1 UCN UFSP2 UGT2A3 UGT2B7 UMAD1 UNC119B UNC13B UNC45A UPB1 UPK3B USF3 USH1C USO1 USP12 USP27X USP38 USP51 USP53 USP8 UTP14C UTP3 UTP4 UTRN UVRAG VAMP3 VANGL1 VAPB VAT1 VAV3 VCP VGLL4 VIL1 VMA22 VMP1 VPS11 VPS13C VPS13D VPS26A VPS26C VPS35L VPS37D VPS41 VPS50 VPS51 VSTM4 VTI1A VTI1B VWA8 VWF WAC WARS2 WASF2 WASL WBP1L WBP4 WDFY3 WDR31 WDR7 WDR72 WDSUB1 WDTC1 WFDC3 WFDC5 WIPF2 WLS WNT3 WWC1 WWC2 WWP1 XPA XPC XYLB YTHDC1 YTHDF3 ZBED1 ZBTB10 ZBTB16 ZBTB4 ZBTB44 ZBTB5 ZBTB6 ZC2HC1C ZC3H12C ZC3H13 ZC4H2 ZCCHC10 ZCCHC14 ZCCHC17 ZDHHC21 ZDHHC6 ZFAND1 ZFAT ZFP1 ZFP14 ZFP2 ZFP3 ZFP62 ZFYVE1 ZFYVE26 ZGLP1 ZHX1-C8orf76 ZHX3 ZIK1 ZMAT2 ZMYND12 ZNF112 ZNF132 ZNF136 ZNF14 ZNF148 ZNF17 ZNF184 ZNF189 ZNF19 ZNF2 ZNF253 ZNF277 ZNF28 ZNF287 ZNF304 ZNF329 ZNF366 ZNF367 ZNF396 ZNF407 ZNF416 ZNF420 ZNF429 ZNF433 ZNF440 ZNF45 ZNF462 ZNF468 ZNF473 ZNF480 ZNF518B ZNF521 ZNF543 ZNF549 ZNF554 ZNF561 ZNF568 ZNF570 ZNF582 ZNF583 ZNF611 ZNF613 ZNF614 ZNF627 ZNF649 ZNF654 ZNF658 ZNF669 ZNF677 ZNF684 ZNF692 ZNF697 ZNF699 ZNF704 ZNF718 ZNF737 ZNF770 ZNF775 ZNF778 ZNF780A ZNF79 ZNF792 ZNF821 ZNF83 ZNF836 ZNF844 ZNF845 ZNF880 ZNRF2 ZSCAN2 ZW10 ZXDA ZYG11B
